Paper: PMC11815871
Gene lists read by software from the paper's tables and supplementary files (Rummagene). Names were converted to human gene symbols, whatever the organism studied; row order is not kept.

Column: animals-15-00376.nxml-Table_5-Gene
Genes (13): ADGRA1, CALCOCO2, CDCP2, DHX8, FMNL1, IGF2BP1, KAT7, LAMA5, NOTCH2, PPARGC1A, RBM19, RSAD2, ZNF652
